Paper: PMC4801190
Source: Rummagene, which extracts columns of genes from supplementary tables. Genes are given as human symbols even where the study used another organism, and not in the table's order.

Column: pone.0151736.s005.xlsx-ECM_Label_free_Quantitation-Gene_names
Caption: moderate fibrosis (F2); 14 in severe fibrosis (F3); and 10 in bridging fibrosis (F4) (**S2 Table**)  Supplementary Table II.Clinicopathological features of Fibrotic Patients and Label free proteomic analysis.(XLSX)  Click here for additional data file
Genes (48): ANGPTL6, ANXA7, BGN, C1QC, COL10A1, COL12A1, COL14A1, COL16A1, COL18A1, COL1A1, COL1A2, COL3A1, COL4A1, COL4A2, COL5A1, COL5A2, COL5A3, COL6A1, COL6A2, COL6A3, EFEMP1, ELN, EMILIN1, FBLN5, FBN1, FGA, FGB, FGG, FN1, HSPG2, INHBE, LAMA5, LAMB2, LAMC1, LGALS1, LTBP1, LTBP4, LUM, MFAP2, MFAP4, PRG2, PRG4, TGFBI, TGM2, TIMP3, TNC, TNXB, VTN

Column: pone.0151736.s006.xlsx-Sheet1-Gene_names
Caption: by the ratio of the ratios and the resulting values converted in fold changes (**S3 Table**)  Supplementary Table III.Protein abundance ratios of F2/F1, F3/F2 and F4/F3 fibrotic stages.(XLSX)  Click here for additional data file
Genes (47): ANGPTL6, ANXA7, BGN, C1QC, COL10A1, COL12A1, COL14A1, COL16A1, COL18A1, COL1A1, COL1A2, COL3A1, COL4A1, COL4A2, COL5A1, COL5A2, COL6A1, COL6A2, COL6A3, EFEMP1, ELN, EMILIN1, FBLN5, FBN1, FGA, FGB, FGG, FN1, HSPG2, INHBE, LAMA5, LAMB2, LAMC1, LGALS1, LTBP1, LTBP4, LUM, MFAP2, MFAP4, PRG2, PRG4, TGFBI, TGM2, TIMP3, TNC, TNXB, VTN

Column: pone.0151736.s004.xls-A_Complete_MS_Data_Set-Gene_names
Caption: while non-collagenous proteins and proteoglycans contributed to 28,81% and 6,35%, respectively. (Fig 1D and **S1 Table**)  Supplementary Table I.Proteomic Results from one human decellularized liver biopsy with low fibrosis.(XLS)  Click here for additional data file
Genes (35): AMBP, BGN, COL14A1, COL1A1, COL1A2, COL21A1, COL23A1, COL26A1, COL2A1, COL3A1, COL4A1, COL4A2, COL5A2, COL5A3, COL6A1, COL6A2, COL6A3, DPT, ELN, EMILIN1, FBN1, FGA, FGB, FGG, FN1, HSPG2, LUM, MMRN1, MUC2, POSTN, TGFBI, TGM2, TNC, TNXB, VTN
